Paper: PMC13356744 (part 1 of 2)
Source: Rummagene, which extracts columns of genes from supplementary tables. Genes are given as human symbols even where the study used another organism, and not in the table's order.

Column: mmc2.xlsx-Table_S3-Unnamed_11
Genes (783): ADAMTS18, FEZ1, IFT54, MAN1A2, PKHD1, WWP2, MYBBP1A, PAK6, ACSBG2, ABCG5, ADAD1, SEZ6L, IFFO2, VAMP3, SESN3, PDE3A, TXNL4B, PPEF1, PALS1, ANKRD33B, MRPL36, DSCAM, SOD2, ANKDD1A, PRKD1, DHRSX, SRA1, CHD9, CDC50A, NT5C2, SLC44A5, TMPRSS13, CALCR, PRKN, GPR18, ULK1, RGN, OTUD6A, SAE1, INTU, CHRNA7, ARID2, TRHDE, SLC22A3, NRG1, CCNI, IFT140, CRH, USP3, JADE2, WWC1, SLC6A1, GABRR2, GCC1, ADGRD2, XPNPEP2, SEMA3E, SIK3, MYO6, SIDT1, FBRSL1, TMEM132B, LMF2, FBN3, TBC1D5, DPH6, BEND3, SCML4, TMEM14A, TUBB4B, RIN3, PLCL1, GRAMD1B, LANCL1, BOC, ERICH3, BCOR, SWAP70, SDC2, REEP2, DECR1, FNDC3B, CRABP1, FAHD2A, TPK1, ALCAM, SV2B, ACAN, KBTBD12, PPARGC1A, SRR, DCUN1D1, ZC2HC1A, STX7, TTC17, FER1L6, TNRC6B, GALNT11, IP6K1, GRIN2B, SLC29A4, SIRT5, ARFGAP3, CSTF3, DYNLRB2, NSMF, MYL4, PKIB, CLIC4, GIMAP6, NEDD4L, NFIA, FAM171A1, HIC2, PAPSS1, POT1, UTRN, MYLK4, MTMR2, DISC1, FGF14, MAB21L2, TGFBR1, ZBTB47, DSEL, ETS2, PRTG, VIPR1, EXT1, GRM7, TRIO, SLC25A24, ASTL, RPEL1, GPR137C, CBFA2T2, ASMTL, ZFAND2B, PRIMA1, PITX2, NRP2, TLL1, KDM4A, C1QTNF12, MOB2, RASSF8, STOX2, DEUP1, VPS50, PLXNA2, CBLN3, IPO13, MMP7, ANK2, ATP8A2, ATP5MC3, SHISA6, EED, PEMT, NOP58, SLC9A9, NOBOX, TBC1D8, ZMYND11, ZC3H3, TBC1D24, HOMER1, C2orf42, ARRDC4, PLEKHB2, TGFB1, DEAF1, ZNF516, HGD, CAPN6, LEKR1, TCP11, TACR2, CYP2W1, CYTH1, PGRMC2, NEK6, CNTNAP5, PEX26, BBS9, ADAMTS9, CNNM1, GGT5, ADAMTS17, AGBL1, SCUBE1, MRPS23, CFD, ZNF385B, SYN3, KLHL4, IDI2, ADAT1, OBSCN, HECTD4, CEP170B, CLIC2, GTF2E2, MRPL42, PREP, MOS, ROR2, TMEM68, SH2B2, DENND2A, SAT1, CAMTA1, PRORP, BAZ2B, SERPINB6, USP20, CD82, PDE10A, RAC2, SHKBP1, SCRT2, GPR85, CCNG1, SLC25A5, HIP1R, PLCB4, VANGL1, RND3, STK39, TRIM32, SNX33, ARMC3, OTX1, ANK3, CNST, LGMN, STRN, CHN2, NTNG1, TENM4, CDK1, MALRD1, MYOCD, NEK7, SCN2A, JAM3, ANAPC10, PLXNA1, IRX6, ENAH, B4GALT3, GSN, EYA2, TSPAN4, STEAP3, URI1, WFS1, CNNM2, SGPP2, PPP2R5E, EPHA10, SLC31A2, PARD3B, UBE2QL1, VWA2, TMEM132C, HIPK3, ITGA9, BMP6, ARHGAP32, CACNA1B, APC2, GDPD4, YWHAQ, SYT1, MAOB, RCOR3, MRPS33, GRIP1, ZC3H12C, CDKN1B, TRPM8, ARVCF, FIP1L1, FAM168A, PRKCE, PIGL, PLXDC2, SUCLG2, NEGR1, AFG3L2, FBLN2, SLC25A13, ABCC3, AMER2, HTR1E, ENTPD1, IPCEF1, NKRF, TMBIM1, TTK, URB2, BMP7, SLC2A10, LBR, TNS3, ZBTB35, M1AP, B3GAT2, RERE, IRS1, LY6E, MTCL1, EXOC3L1, SOWAHA, KATNAL1, MPP3, NFX1, MARCHF8, EGF, OXR1, CAVIN4, SLC4A5, LCAT, SH2D6, INHBB, ALS2, MTSS1, LRP8, CORO2A, CCL5, CRLS1, TRPC4, MAPKAP1, TAB2, MRAP2, TIMM44, KPNA2, RIMKLB, KL, MNAT1, PNPLA2, SRRM3, TBC1D4, CACNA1C, PLEKHB1, PHETA1, SCN11A, PIK3CG, MROH1, NRN1, CLSTN3, TUBGCP3, LSM7, MYH10, SIGIRR, FOXJ3, DDX20, EPSTI1, GPATCH2L, TCHH, ZC3H7B, UBXN2B, SPSB1, NCSTN, PLA2G2E, NUP42, OR51M1, ORC4, GTF3C3, TRUB2, NAPRT, PDZRN3, EDEM3, APBB1IP, TSPAN5, BRS3, NFYB, ADCY2, SSBP3, MAGI3, UFM1, PMP22, KSR1, RNF111, ARHGAP26, LINGO1, ETV6, COLGALT2, HACE1, TMEM108, PCCB, SPRY2, UBAP1, FES, PIM3, CDHR1, C12orf75, KIFBP, IL2RA, TMEFF2, GREB1L, ADAM22, MOB3A, LRMDA, ADAMTS7, TRPM3, BROX, PLXNB2, ELFN1, EPAS1, MYNN, UBP1, LUZP1, CEP57, BABAM2, SBK2, GP5, LOXHD1, PAX3, TRHR, ZSWIM6, TRPV3, ARFGEF3, RAD21, C6orf132, GNAQ, KCNJ2, FAM167B, ITPKA, DDX52, MARCHF1, HJV, AFP, BCR, YWHAB, TMEM170B, CYP3A4, TMEM86A, KCTD15, MCMBP, MYO1C, CREBL2, TEDC1, ZSWIM5, RIC8B, RAD54B, PPP1R9A, KLHL25, ADPRH, GALNT9, HMGN5, POU2F1, GHITM, ITGA7, SLC15A2, TCFL5, DENND1B, TMTC2, PINLYP, FADS2, OPN5, CRHR1, EIF6, GPR39, JUND, KCTD12, ERI3, PPP1R1C, UBXN11, ATP11B, FAM124A, CYP27C1, PLA1A, ASB2, STK38L, UBE3A, ARF6, CTAGE1, KMT2E, SH3KBP1, PTPRO, EXOC6B, COX16, MASP2, SPMIP4, STXBP5, NOCT, RAD52, CCDC50, DCAF15, AMMECR1, SCAF11, PIMREG, CAPN8, NOAZFP, LRP4, DAPK1, FAM20A, KIF26A, VPS33B, COL18A1, PLPPR4, IL11RA, GPR37L1, OCA2, DCLK1, TIPE1, SPTSSA, ESF1, NKD1, SOX5, TCF12, SH3BGRL, RGCC, GABRA5, PMS1, TGIF2, BCAS3, DDX31, GPM6B, LRIG1, RAP1GAP2, NEURL1B, EEF2, PACSIN2, ZNF800, ZNF148, GOLGA5, HMGA2, RNF150, FGL2, PAK5, CMIP, SLC25A22, ARFGAP1, LEFTY1, RAB35, STYX, LMO4, THNSL1, CPNE8, FOXP4, MIER1, CPOX, SETD6, MAP3K4, UCP3, PLCG1, BPGM, PDGFRA, MAPK10, HSPA14, BARX1, CDH2, SLC26A2, KCNMB4, FZD8, MAST4, RCN1, SLC7A11, IL12RB1, LY75, BTBD6, ZNF423, GRAMD1C, VWA3B, UST, GRHL2, AGBL4, CNN2, BRPF3, TLX3, ANP32E, MYO7B, PARD6G, DGAT2, SLC30A1, ZAR1L, TPRKB, ALMS1, TOP3B, EBF3, IGLL1, DALRD3, KIAA1328, AMDHD1, PRKG1, LHPP, SOX6, SEZ6, RAB21, CALB1, SFSWAP, SNX9, RBFOX2, KHDC4, MTX2, MED13, AMPH, ZP4, PGM1, HAND1, INTS9, MYO1A, RBM33, TEAD4, GAREM2, TRARG1, ATP5PF, CORIN, SPCS1, FBXL14, PRR33, PIK3IP1, EPB41L4B, UNC45A, SNX24, INSR, HNRNPA2B1, KCNA3, PRRC1, BMPR1B, SCFD2, HTR1F, COL4A6, CYP1B1, ESRRB, ALK, CCNT1, PRCC, MOB4, FGF5, MDGA1, CHRNA4, DUS1L, PRPF40A, RBPJ, ARHGAP15, RCC1L, ITPKB, TUBGCP4, GRAMD4, CPEB2, LRP1, TMEM178B, USH2A, NELL2, FGGY, MAN2A1, B3GNT5, ZMIZ2, MAB21L3, CCR5, FBLIM1, GREM2, GRIFIN, DPY19L1, UTS2R, BSG, USP2, TAF1A, THBS2, PICALM, PSD3, ST8SIA1, DYNC1I1, TADA2B, LTA4H, INSYN1, SUSD4, LPAR2, PLCXD2, DEPDC5, PPP1R3C, RAB37, RAI2, IRF8, DLGAP4, ARHGEF28, CCDC90B, SLC5A6, HCRTR2, BAMBI, ADAMTS10, TMEM18, CNTFR, SH3PXD2A, DIP2C, PKIG, AIP, IL20RA, DDX25, LYPD6B, MYO9B, RFX6, PITPNA, RAD51AP1, NCOA1, LYPLAL1, GDNF, EFHD1, GSK3A, CACNG1, CACNA2D4, FMOD, WAC, DNLZ, ROR1, FZD9, TIMP3, GALNS, ABTB2, MBOAT4, ISY1, SEC24C, ALKAL1, SMAP1, YTHDF2, IMPG1, SPINK4, ZFP92, CDC42BPB, FOXP1, MRPS28, CCDC91, FGF7, PPP2R2A, WRNIP1, USP28, IGSF11, USP24, CCDC186, CHD6, LHX8, LSAMP, PPP3CA, COL9A1, ALOX5AP, EVA1B, RBSN, KLHL3, SLC60A2, TEKT5, CTNND1, FOLR1, MFAP3L, TLR4, FZD7, MX1, CDH20, SGIP1, TBC1D20, AKT3, CNTN5, COL26A1, RLF, CHCHD1, INSC, APCDD1L, SAP30L, CRHR2, WNK2, ITPRID2, MRPL13, VPS13B, DNAJC1, NTRK3, BASP1, SIK1, DKK4, COL4A2, FHIT, SEC61G, FOXI3, ST3GAL3, FLRT3, RAD54L2, NTM, PLEKHA7, TPPP, OMG, CFAP20DC

Column: mmc2.xlsx-Table_S3-Unnamed_43
Genes (2483): RBIS, SF3B1, FARP1, FABP1, CCR7, CNTN5, FECH, PRIM2, PATJ, OLFM4, TTC7A, LRRC52, ZDHHC13, ARHGAP8, ACSS3, MEMO1, RFC4, VPS8, HYCC2, SLC6A6, CBLL1, COX18, IL15, POLN, TFAM, PHLPP1, TSC22D2, XRCC6, DSCAM, ADH6, MRPL19, CDCA7, RAB9B, SLC4A4, CHST13, CD82, CNPY3, SMTNL2, UFM1, VSNL1, SKOR1, SLC75A1, KLF11, SUSD1, ZC3H12A, SNN, SLC25A15, PDE7A, HECTD2, EPC2, CDC6, TUBD1, PLXDC2, ACKR4, CYTIP, SNAPC1, WDR17, KCTD16, SRP19, TARP, YAE1, DBX2, TOR1AIP2, EHBP1, NDST4, JADE2, FRY, HDAC8, C4orf33, CENPV, CACNA2D4, RGS1, SNAP25, ACSL6, MCU, KCNS2, FOXP2, ADRA2A, STRA8, KPNA7, CHRAC1, MGLL, PDCD5, USP34, DLD, CNKSR3, PAPSS2, CAPN5, MRPL38, PARD3B, WIPI2, EPB41L3, PTX3, RSU1, TNRC6B, DCK, NAIF1, TXNRD3, MSL1, STON1, TOR1A, SPON1, BRD8, KIF25, TMEM208, ADH4, NAV3, COX10, NFAT5, RNF169, ENKD1, RFLNA, NLRC5, ANK3, MST1, AASS, PRRC1, PIGH, STK40, FBRSL1, MDM4, LYRM1, ZNF385A, ZFAND2B, LECT2, GALNT17, TNNI3K, SMCO4, CADPS2, TIMELESS, MAGOH, AHSG, RAB40C, KLHL29, IPO13, RPL14, SIAH3, CA12, ARL6, MAML1, ABCA2, CEP250, STAU2, IRX6, ZPLD1, SRPK1, TRIM32, OLIG3, RASSF7, MMP16, KLHL28, CCDC27, C2CD4A, TAP1, FMR1, ORC6, KPNA1, CCNI2, UGDH, DECR2, SYNE3, SPTY2D1, PSMA6, MPZL1, TCEANC2, PTBP3, RPS16, CCDC63, CASP1, CCDC71, PREX1, C6orf89, PLXNA4, PIEZO1, GABRR2, FRRS1L, SPPL3, SKP1, GRIPAP1, ZEB1, ACTR8, COPS4, COPB1, MPP3, HACL2, PCNP, RBX1, USP24, SLC22A23, MYO9A, CLSTN3, NCK1, RNF122, TIMCC, SMIM18, FBXL13, PPP2R5D, TCP11X2, JADE1, SIN3B, NSUN6, MTRF1L, INTS10, STIMATE, NTPCR, ATG101, GCNT4, RBL2, TPH1, ALOX5AP, C2orf76, DDX52, RIMS1, RPTOR, PGM2L1, IGSF5, COL14A1, AICDA, ERP44, HSF5, LMTK2, SQSTM1, AKR1D1, ECRG4, TADA1, CYTH1, SLK, DENND1B, FLVCR2, ELF1, RBM3, CD59, CCDC148, AMBRA1, HIVEP1, NCOA3, LPGAT1, PLCD1, HCFC2, SRGAP2, ATL2, TEX47, NOC3L, JAK1, TSSC4, BFSP1, NKX6-2, ADGRF4, TIGAR, CCDC90B, MAP10, PANX1, CTPS2, LHPP, ITGA8, NCKIPSD, OSBPL2, SRA1, SLC26A7, GNAL, RUNX1T1, ALKBH3, SLC38A2, RABGAP1L, GRB14, MSMO1, OSTF1, TMEM144, UBASH3B, KCNJ1, CMIP, KLF12, KLHL42, TNFRSF18, ATP1A1, RPL9, COX11, NLN, RSBN1L, SENP6, PTGR2, STUB1, ERAL1, ADAD1, ABTB3, SH2D6, GPR18, SLC26A4, NPSR1, RALA, PAMR1, SAMM50, DYSF, PSMD12, DDX10, FADS1, MAF, TMEM67, NKX2-4, PRKCH, KATNBL1, TIMM21, ARX, ZCCHC14, PRSS55, PRKAA2, TDRD3, FCHSD2, ROCK2, AFF3, UBE2R2, SLC2A11, PTPN1, TOP1MT, CASP8AP2, ATP11A, PPP1R2, CSF1, NKTR, APOD, BMP2K, ARRDC1, IDNK, RAB30, UBE2F, PGM3, DOK1, MORC4, B4GALNT3, DTWD2, HMGN1, FSTL5, LNX1, ISOC1, SYTL1, HERC1, CCNG2, ARHGEF28, CCDC9, TFB1M, GPC5, LMAN2L, PDE12, PPP1R12A, CNDP1, NUP133, AKAP11, CDK5RAP2, SEC61B, NMRK2, CDKL5, CADM2, DERL1, PPP1R21, GRK3, UBP1, NCOA4, WDR45B, TTYH3, ITGA6, TESK1, MCF2L, SLC30A5, RAMAC, ARHGAP6, FER, C18orf63, ATP6AP1, MAN2A1, ACE2, ZCCHC7, CD276, CHCHD6, RHOA, SEPTIN9, TNFSF11, SMAP1, BHLHE40, SORL1, SMS, CHD5, DUSP3, UGP2, PDIA5, ADSL, EMILIN2, H1-8, COMMD10, SIRT1, CNOT2, MTF1, SLC2A13, STOX2, TSPAN4, KIF1B, ITGB1BP1, SLC35G2, SESN2, EIF6, FRMPD2, SPTBN5, TRMT2B, SGSM3, SAAL1, KIF13A, ST6GALNAC6, CCSER1, RARRES1, TMEM45B, GNAO1, CDK5RAP1, RPAP1, TMEM119, MB21D2, SC5D, ACAN, DMD, RPL22, FOXM1, NUP58, TMEM106C, CHRNB2, PRPF3, PPP3R1, MAPT, MAP7D1, HSPA4, CSTPP1, DCUN1D2, AXIN1, CD164, LHFPL2, PAG1, ARF1, USP53, CLIC5, FGL2, TPK1, TBC1D8, WAC, SLC35C1, CA9, RAI2, SLC7A6, TBC1D1, HMBS, AR, TMEM177, UTRN, EXOC5, MAMLD1, TLE3, GPATCH1, SYBU, GSTK1, NAGPA, PEX7, CD244, MYO1D, PIK3AP1, AURKA, XDH, NHEJ1, LCORL, IGFBP5, TUBB, LIMD2, SLC15A4, ACER3, DIS3, LMBRD1, MCM9, URB2, CCNA1, GPR132, RALGAPA2, PISD, EIF3K, CYB5R2, DDX51, PRKCD, AGBL4, ZP2, HBZ, CREG2, IBTK, JAM2, HECTD3, SH3KBP1, FAHD2A, TP53BP2, ZNF618, MED24, GALC, PRSS2, FCHSD1, CSPP1, KREMEN1, KIDINS220, GOLPH3, KLHL24, SPDL1, TBC1D4, ARL4C, MICU1, CTTNBP2, ALPK3, TUSC3, ACTN1, BEST1, SON, NPPA, CISD2, LRRC51, PKHD1, ERN1, PXYLP1, PRKG1, PTH, HMGXB3, HEG1, ADD1, ZDHHC20, XCL1, SLC9B2, TSN, FRMD4B, INHBE, CNIH1, EGLN3, RAP1GAP, FOLR1, PIK3R5, H2AZ1, CPOX, KCNH7, IMMP2L, GALNT1, MAPDA, PRR7, EEIG1, DOCK9, SEPTIN7, TM6SF1, ARL16, XK, IFT172, ARMC10, AGPAT2, SLC23A2, EXOC4, MARCHF3, DHX58, NLGN4Y, CCND3, XPO7, ARPC1B, ABHD4, B3GALT2, MARCHF1, ZNF608, FBXO42, PRKCI, CD8A, TRAF2, RNASET2, COL17A1, TKTL1, ATXN10, ARHGAP45, TGFB3, DISC1, TNFRSF13B, REEP5, CDX2, TSPAN2, RLF, DIXDC1, BROX, WRN, ACSM5, ART5, KIF16B, PAK2, CHST3, SUPT4H1, UPK3A, ACTB, NUCB2, SORBS2, GMDS, POGLUT3, RIOX2, JADE3, PPP3CA, ZNF839, ACSBG2, GMPS, KBTBD8, TCF25, TSPAN5, U2AF1, POLR3D, KRR1, JARID2, HORMAD2, RNF170, ADGRF5, PRKD1, ACTA1, FARP2, BAALC, ZXDC, ARHGAP23, RIF1, YJEFN3, ABCA3, MOB2, SCFD2, RPN2, GSN, MRPL39, ENPP4, MFSD6, FGF14, KMT2A, CROT, UBR2, ITSN2, CORO2B, FDX2, NRROS, CD8B2, ARMC7, DPYS, SMAD7, CCDC152, NCOR2, APBB2, ABCC8, ATP1B1, SIPA1L1, N4BP2, XPO4, SIRT5, DFFA, CHIC1, MMD, ELK3, OSBPL8, THAP9, KIF18B, ELOVL5, REPS2, RABL6, TARBP1, NFIA, APP, BORCS5, UMODL1, PIAS3, PDHA2, TMEM266, CCNK, GNRH1, GATAD2B, RGS20, PLAT, DSEL, LRRFIP2, OTUD7A, MAEA, USP6, CEBPG, SPATA7, SNTA1, RRAS, UBA3, TLE5, RFX4, IL17F, UNC13B, PLEKHG3, MID1IP1, TUBA1A, ZZZ3, FAM135A, OPRK1, RILPL1, NELFCD, HDAC10, CNTNAP5, GCDH, ULK4, ACSL3, WDR1, ZCCHC10, SRSF7, SACK1H, TRMT6, ADPGK, ERCC6, FRMD7, UBE2E3, ESD, DUSP19, PAICS, CSGALNACT2, ANXA4, TRAPPC9, THEM4, BRSK1, ANKRD44, SS18L2, GYG2, PPM1M, SGF29, INO80C, CAST, PIDD1, PRDM4, ERC1, SUPT3H, TENT5C, JMY, ACSBG1, ITPR2, PPME1, MAST1, RHBDF1, CCDC85C, CIAO2B, FARSA, CDH20, LPP, DNAJC10, CDK1, TBL1X, RAB44, C21orf91, FEZ2, LBH, E2F3, GSE1, NPRL2, RXRA, UCKL1, FADD, DNAAF10, RMND5A, YES1, STX11, PCSK5, SLC30A6, TMEM59L, LSM3, MGAT4A, WNT7B, B3GNT2, TTC3, ACOT8, SAMTOR, TCTN2, GALT, PLA2G15, PIK3R3, GMPPA, MCTP2, MEI4, MYO1G, LRIG1, MYC, C2CD3, RNASEK, IHH, STRADA, METRNL, MTMR9, ANKRD33B, TRPV2, CEBPZOS, ZNF341, GDF3, TMEM14A, JAKMIP1, AADAC, MGST2, ARHGAP21, ZNF512B, PRDX4, NFIB, MATCAP2, PRR5L, DUSP7, EMP1, MTA1, CCN1, DDX3X, SIPA1L2, MYCBP2, HBS1L, CRYBG1, NEK2, HS6ST1, LSM12, PBX3, GLDC, MRPS28, RNF151, NT5M, SFPQ, MARCKSL1, HOOK1, DNAAF4, SPCS3, CCNY, HPS6, SNX32, CLCA2, IER5, NUDT4, MTHFD2, SEC14L2, DGKD, TPPP, ATPSCKMT, PKLR, B4GALT3, MYH9, KNG1, BNC1, OPTN, ATF1, DCTN4, NXPE3, RGS18, BBS4, GRAMD2B, GRPR, CHST8, DPF3, RBBP7, RAPGEF2, UNC13D, WASF1, CFAP410, APELA, MROH1, PLAC9, PUM1, RAB11FIP3, STK17A, SNRK, DUSP6, CD38, WDR86, HADHA, RWDD3, RBM25, GNPTAB, QTGAL, USP2, GBF1, PPM1E, GGNBP2, MTA3, TSPAN7, C2CD2, ACOT12, HCK, CUL1, MIS18BP1, RGMA, MYO16, PSTPIP1, WDR4, RBM23, GMPR2, NOS3, FAM91A1, BRD1, MAP6, PPP1R9A, PEX5L, MPG, MTMR6, EZR, CCNI, SAMD12, EPS8, SCN2A, NR2C2, ARRDC3, PTPRO, NPTN, FAS, NUP42, UCP3, DYNC2LI1, B3GNT4, WBP1L, SMOC2, ARL4A, IDE, SH2B3, LMBR1L, TRPM8, GPR137C, STK11IP, VPS13B, ETV7, OMA1, MCEE, ORC3, ZFP36L1, IER3IP1, MYOD1, LY75, CIBAR1, TMEM132C, IL22RA2, FOXL2, SUMO3, SNX11, WWP2, SLC4A7, RNF4, RIPK4, SERTAD2, HEY2, CHD6, ORAI1, RPP40, SLC31A2, SWAP70, TNKS, PTPN6, VAMP3, SEC11C, SOCS5, SRGAP1, FSTL1, CYRIA, HK1, RHOG, CTNNBL1, RBL1, GAB3, INTS9, ZNF628, RANBP1, KIF21A, DNMBP, PRCC, RB1CC1, PUDP, RBM45, PHF12, RUBCNL, DDX24, NDFIP2, IP6K2, FAM237A, PSMA7, XG, PROX2, DNAH9, TAPT1, TOB1, TMED7, RPS6KB2, CCDC83, TSEN54, BNIP3, ANKRD31, RAD51B, RBP1, RCL1, PPP1R1A, CEP57L1, SLC12A8, VWA1, NANS, SIL1, PACSIN3, RPL31, GPR26, DERA, GORASP1, MAP3K3, IL17RA, RSPH3, PHAX, SLC9A2, PCBP2, NKRF, XKR8, VDAC1, GPC6, CIB2, NEK8, PROZ, NEUROG3, UNC119, FRMPD4, FKBP9, MRTFA, KIAA1210, PDGFRB, HLF, PLCB4, MICAL3, KDM4B, TNIK, APOO, PFKP, MYBBP1A, GNAI1, ARHGAP27, SLC9A1, CABP7, GPR21, TNPO1, RUVBL1, PTCHD3, KYAT1, XYLT1, SYT4, EDEM2, AGPS, EXOC3L1, PDE8A, ARF5, RAB9A, ZP3, CASP2, MAOA, RNGTT, MAP3K15, TIAL1, DPF1, TJP1, MAPK15, HDGFL3, RASA3, FBXL20, AGFG1, AOPEP, DENND1A, EXOC6, PRPF19, CFI, MKI67, TXNDC12, CNTN1, MAP3K14, PFDN5, MOB3A, MTNR1A, THOC5, FBN3, RAB2B, NTNG2, NNT, WFS1, ZNF827, RIPOR2, RRP36, DAB2IP, ACTR6, SPMIP6, F2RL1, MRPS17, ZDHHC18, OTC, STX10, GRIA1, IL20RA, HERPUD2, RCAN2, GRIFIN, GPR39, ARFGEF2, CLPTM1L, ABHD14A, VPS54, SPRY2, SLC67A2, PREX2, DOCK4, SORCS1, MARCKS, SMUG1, SEMA7A, SLC6A18, RPS21, PTCH2, CYP2D6, MYO3B, P3H4, TMPRSS15, PGGT1B, ESF1, SLC25A29, TTC24, CDC42BPA, JUP, UBE2D3, CDK7, ITPKA, KYNU, OTUD1, MARVELD1, DNAJB14, SYNJ1, MLLT10, WRNIP1, TACC2, MAP3K19, GFPT1, CRIPT, GATAD2A, PSTK, RLIM, PMPCB, DOLPP1, SEPTIN6, CDK5R1, RBFOX2, CCNE2, FBXL18, PDE4B, GNPDA1, LY6E, ARID2, RPS6KA6, TRIM58, MRPL37, GNB1L, NFX1, ATP5PF, AKR1B1, INTS2, AKAP9, WDR89, BTRC, PTPRC, ELMOD1, FNIP2, SLC49A4, UBE2G2, ARMC9, MICOS10, KPNA3, DCAF6, APTX, C1QTNF4, ADCY7, TMCC3, PCMTD2, PRKAR1A, GADL1, AXIN2, GHITM, PHC2, KANSL1, NCOA7, CNTLN, BMP7, COG7, DSTN, HMCES, CASK, MISO1, DAD1, KCNMB4, ANO4, CC2D1A, RPS6KA5, ALDH7A1, UBAC2, ABI3BP, CD83, CDK5, RASSF10, PRKCQ, DISP3, VPS29, IQGAP3, TTF2, PDE1C, OPN5, PRPH2, RAB11FIP4, SLC25A13, COL23A1, ARFGAP3, ZSWIM5, SLITRK5, ABCD3, SIRAL1, ATP2B1, LONRF2, TTC28, STAP1, PPP1CB, LSAMP, ITGAD, FAM135B, PIMREG, ALDOC, CTNNA2, VPS4A, COA7, VCPKMT, KCNC1, GTF2B, PAM, GSTA2, PLA2G12B, FYCO1, MAN1A1, EEPD1, TMTC2, DCTN1, RUNX3, CWF19L2, MMP1, SOCS3, UTP18, FBXO44, GALNT12, KCNJ5, PDPK1, RALGAPB, MAN2C1, DCSTAMP, GPR155, VWC2L, EXOC3L4, RAB31, MRTFB, ACSL4, VPS41, FAM171B, RASAL2, AUTS2, RAB8B, CTDSP1, CLDN34, GM2A, MATN2, SEC22A, ARHGAP39, SLC4A1AP, SYF2, CD44, UQCC6, GXYLT1, ST18, NCAPG, GOPC, AFF4, IGSF3, SCIN, BZW1, IMP3, ECM2, CHIC2, ALKBH8, SYNE2, LIX1, TESK2, BTK, ZFAND1, MLLT1, RTKN, PUS7L, PDZRN3, MFSD1, POLR3B, DCP2, MMP28, FANCA, GPR22, RANGAP1, ASAP3, NEMP1, CRB2, ATF4, DEPDC5, ATF7IP, AGAP3, PDLIM1, PLEKHA7, PAPSS1, ETS1, HINT2, GALNT2, MAST4, IFNLR1, NME2, RNF182, FAM53A, PPP2CA, ATG10, GRHPR, RAC3, AASDH, PSMC3, GREM2, CYP7B1, MNS1, MYO6, NKIRAS1, SIDT2, TPH2, SLC18B1, CHN2, ANKS1A, UGT1A1, TAB1, RD3, TNRC6C, DNAJB13, PIBF1, EWSR1, RBBP8, APPBP2, MAP2K4, THEMIS, TENM1, CKAP2L, CTBP1, TMEM168, BOD1, STN1, RRAGD, PIGQ, PLEKHA8, KAT6B, NSUN5, MPZL3, DGLUCY, GGPS1, USP19, ALDH3B2, SNTB2, LSM8, POLD3, ASPHD1, BTAF1, SMARCA1, POLR2I, DGKZ, ARID1B, PRPH, CAPN8, ZFYVE28, SLC25A6, CTNNA1, TNFRSF11B, GRK4, TAPBP, NR4A1, POFUT4, MMACHC, MCF2L2, WARS2, DNAH5, PEX6, NFS1, LNP1, NPTX1, KANK4, ADTRP, GPR135, GFM2, GUCY2C, UVSSA, CACNA1I, DNAJC5, DNAJC8, POT1, POLE, CLASP2, ZNF516, SNAP47, TMEM42, ALK, OLA1, CD274, TMEM135, COMMD1, MCM6, FBXO4, APOB, CENPU, FUT4, GDF9, PTPRZ1, ANKEF1, GRB10, TOMT, ZNF532, GLIS1, WNK1, PIGG, THADA, AQP7, RALBP1, SLC1A7, SLC46A3, BBX, BMERB1, PTER, HP1BP3, REL, GNAT1, BAG3, NOTCH1, BBS10, ACVRL1, TTC7B, CCDC82, WSCD1, C11orf24, RASSF3, NRBP1, SHLD2, LRP3, HGH1, EPB41L5, MYO5A, EEA1, TEX264, RNF38, BCL10, SYAP1, TOP1, IFT27, RP1, UEVLD, KLHDC1, TNRC6A, LPAR2, SUCLG1, PHIP, IBA57, FOXP1, SLC7A10, TMEM50A, GALNT11, CDAN1, RPS6KA1, NUDT1, KPNA4, AKAP1, PHYKPL, JCAD, BMF, SLC24A3, ISL2, ROBO2, CEP152, EIF2S1, APBB1, SLCO1A2, SLC25A26, MAOB, RCBTB2, PTPRK, SYN2, PTGER4, SLC44A1, CEP170B, SSR1, HSPB7, TMEM41B, ASCC2, DGKG, ITGA2B, KDM5A, GJA3, SMARCD3, ERGIC1, WDR44, CAPN7, TMEM97, DRC11, POLD2, RMDN3, CD9, NOL7, SLCO2B1, ENOX1, HYI, HSD3B1, KLHL35, ATP6V0D2, CDYL, HMGN5, INPP5F, PELI3, KIF9, PBX1, RELL1, RASSF1, KRTCAP3, AKR1E2, ZNHIT6, TMEM192, WDHD1, SERPIND1, ACSL1, STOML2, CCDC80, ALOX5, MRPS18A, COX6C, KLHL25, DUT, GSDMA, SMARCA2, NECAB3, ARHGEF1, SNX10, SERPINH1, GET4, CLK4, ING4, TXNL1, LAMP5, SLC37A4, SERPINB1, RMND1, FREM1, ARHGAP26, ADAM10, AFAP1L2, ARL13B, ZRANB1, CCND2, CDC37L1, SDHAF3, SLC34A2, YIPF4, MAP1S, BRD10, SMYD2, CDC73, ITGB1, DBN1, ETS2, THAP8, TIAM2, PTPRJ, VPS13D, KLF7, MMRN2, REV1, CABP5, LRRN1, NCAM1, PER2, EXO1, PPP2R5C, SLC44A5, PLEKHS1, ENPP1, FAM168A, SUSD5, PIK3R1, SVIL, WASF2, TRNP1, TP63, DCBLD2, ISCA2, SRFBP1, PTP4A3, RASA2, GOLIM4, SNW1, AHCTF1, TSPOAP1, DCLK2, OPCML, STK39, C11orf58, TAS2R7, BRD4, SCRIB, FAM13B, TTC39B, BPIFB3, SSTR5, TRAF3IP3, TPT1, CHAC1, RAB2A, CSNK1G2, RCHY1, ZNF292, CTDP1, PHF21A, FGGY, CHMP2B, TRPC1, MZT2B, JMJD4, RAB15, ZMYM2, GRXCR1, LMBR1, CIDEA, ST3GAL1, PIM3, KIF15, DAPK2, CHL1, SPACA9, LSM11, WWP1, APBB1IP, TACC3, SCG2, BID, MOCOS, TGOLN2, ZBTB25, EIF4A3, ENKUR, RIMKLB, KIF2B, TIMD4, PACSIN2, PLPPR4, BANP, INTS1, SLC35B3, TGIF1, RUFY2, FBXW7, SPTSSA, B3GALT9, DCAF5, TESMIN, MRPL36, PEPD, ZDHHC17, PSME4, DENND6A, BTBD8, DOCK10, NLRC3, ANKRD6, B4GALT4, SLC36A4, MAP7D2, KCNA3, YKT6, CLIC6, DENND6B, FETUB, KCNJ15, LDAH, ASIC5, RUNX2, BMP6, MBNL2, NRG4, CUX1, KDM6A, NPTX2, ACKR2, GLUD2, MIGA1, DUSP22, RGCC, FAM120B, ZFC3H1, RNF34, ASXL2, EML4, CNOT8, GJB6, TECPR2, STXBP5, CSPG4, PRKCE, DAPK1, MOK, PLD1, MARF1, CDCA7L, EXOC2, PHF3, ZBTB11, BBS9, SUPT6H, CYFIP1, EIF1, RPS12, TFIP11, RAB37, MAP4K1, TSPAN3, GUCY2D, GNL3, KMT2D, NUMA1, UQCRB, ETFDH, LCP1, TMEM165, USP35, SSU72, TENM3, ZNF609, ZC3H12C, SERGEF, SNAP23, SEMA3C, BIK, FAM171A1, FOS, ERGIC2, KATNAL2, ARFGAP2, SH3BGRL3, SHANK3, TAF4B, DNAJC19, CD2AP, IGF2, MBD5, MAGI1, HHLA2, GREB1, ITPR1, SSPN, OSBPL1A, CER1, RPL26L1, NDC80, LMNA, BCOR, STK3, TMEM68, DOCK8, PI4K2B, DRC4, PTPRM, KPNA2, GRAMD4, KALRN, SH3GLB1, SH3D19, GP1BB, MYSM1, CACNB2, YEATS2, TRIB2, MRPL53, TRIM54, MITF, KIF2A, ANKH, RCSD1, REXO5, ANXA11, CAMK2B, BUD13, ARHGEF33, LACTB2, NOL4, SESN3, EPC1, ADAM22, NRIP1, KIAA1217, UBXN11, NEDD9, KIF5B, TBC1D22A, KCNK17, MGAT4B, DKK4, TAFA5, RBM8A, NAALADL2, MPHOSPH6, UCHL1, HACD2, ATXN7L1, ITSN1, CDKN1B, GABRA4, ARID5B, NEU3, OXTR, SOX6, FLOT1, SUGT1, RERE, PPP2R2C, ARHGAP42, WDFY1, MTMR2, DENND3, ASAH2, NRK, CPNE8, TWSG1, SOX4, PRP4K, EPSTI1, CYFIP2, SHTN1, NTAN1, SLIRP, LBR, SCPEP1, CHGA, BNIP1, RAB12, MLF1, KIF14, KIAA1549, SMAD3, OPHN1, TTC33, HTR4, BTBD10, UBE2Q2, XXYLT1, IP6K1, ATG9A, BBS5, CNBP, XBP1, PDCD6, ZBTB2, GNAQ, SOX21, IAH1, TXNRD2, BRAT1, SSBP3, TAMM41, FREM2, NCAPD3, TYW1, APCDD1L, PUF60, ADCY9, DNAH10, RBPJ, SOS1, THBS2, MTRF1, DOP1A, GADD45G, NHLRC2, NFATC1, FH, AGL, LDB3, SEC24B, CHDH, ESRRG, VPS37B, TSPAN8, DEPTOR, SLC35A5, PSEN1, FZD5, SYN3, KIAA1614, UROD, FTCD, TMEM69, FAM107B, EVL, MBOAT2, DLC1, TOX2, SEC16A, TMBIM6, MAB21L2, MGAT4D, ZSWIM8, CTSH, ZMYND11, ATP13A5, SLC28A2, UBL3, P4HB, RARS1, CPAP, TRPV6, ATG5, TRAK1, ARHGDIB, CCN5, FCSK, MBOAT1, NOL8, ABCF3, CCDC14, CYB5B, EFHC2, RASA1, SMIM15, RUSC1, RPEL1, HSPH1, CENPA, RSPH14, MYLK, MLXIP, POLR1D, RORA, SORCS2, C1S, SUGP2, ANLN, EDEM1, CHP1, SEC23IP, SLC6A1, PHKB, UCK2, HDAC1, EFR3B, MICAL2, MMP27, TNFAIP3, ADAMTS10, PIK3C2A, MRPL1, NBAS, NAXE, ABCB1, ZDHHC7, RASL10B, DIS3L2, CLDN20, NAA80, VANGL2, ISX, KLF5, KLHL14, YWHAZ, UGT8, STXBP6, AHI1, SLC35D3, MTREX, ANAPC10, CFAP418, SYCN, INPP5A, ACADSB, MTTP, ZNF592, GCNT3, KL, STK26, CEP131, UBE2L3, MRAS, SMYD1, TSLIG1, AMIGO3, BRWD1, HOPX, SNX17, TM4SF4, WWOX, STX1A, TP53INP1, SIAH1, FMNL2, PRICKLE1, SPECC1L, CNOT11, LGI1, ASB9, PXDC1, HIBADH, CRPPA, CENPC, NDEL1, ATP6V1H, BRMS1L, NOC4L, RRM2, AP1M1, CD99, PGAP2, USP40, COL15A1, ACVR2A, SLC19A2, IGFBP1, LRFN2, ADCYAP1R1, IGFBP3, UBE2H, CWC15, CPEB2, MSMB, CTNNAL1, GFRA4, SAMD8, ASPH, LMBRD2, PTK2, FEM1A, MAP3K8, DRC9, DYNLT1, FBXO25, PPP1R3B, NELFA, TBL2, SLC1A1, ORC4, NAA20, MARVELD3, MTSS1, LRRC71, ZNF830, AIMP1, RMI2, RIC8B, ERICH3, AATF, LRPPRC, SLC25A10, PTTG1IP, NEK7, KLF6, NKX2-5, SLC22A3, ETNPPL, LOC102724197, BTG1, DRD1, PDS5B, FHIT, CD3D, SGMS1, FGFRL1, PIEZO2, RASAL1, DAZAP2, BMAL2, ARPC5, NUP205, SLC9A9, SUCLA2, HDAC7, DPP7, NEGR1, RASL11B, APRT, FZD6, COL9A1, ZNF407, PRKX, POF1B, PTPDC1, KCNK7, ANKDD1B, TXN, CCNJ, HYAL1, CORO1C, PDK2, KRT9, HNRNPA3, HS1BP3, GSTM2, TTC9, FNDC3A, FYN, XKR4, TRAP1, TEF, ACBD5, VAMP4, MSRB3, PARD6G, DMBT1, FMC1, BAZ2A, BTBD6, ABI1, NRF1, BLTP3B, TRAF3IP2, CLTA, CCNB1, HOMER3, ABHD12, UACA, TGFBR2, ADRA2C, CLINT1, NUP35, PRRG4, HYOU1, SEMA4B, HPS5, MIB2, TBCEL, CHD4, TBL3, BZW2, MSI2, MYBPC3, CELF4, FTO, DOCK11, SRI, SPOCK3, MEF2A, CACNA1C, MDGA1, LZTR1, ROGDI, DNAJB5, NUP153, FUNDC2, KANSL1L, TIMM10, B4GALNT4, TNFAIP8, NRBF2, RAD52, NCSTN, OSBPL5, STAG1, RSAD2, RAPGEF4, SLC44A3, PCDH7, TDRD15, PSMG3, DDX31, RAB39B, PARK7, ASMTL, GADD45GIP1, ZBTB7A, BABAM2, SACK1A, CBLN3, FAM167B, SPTBN2, CFAP69, ASAP1, MTHFS, FAM174C, IL22RA1, CYRIB, ZNRF1, DAAM2, SLC60A1, SLC66A3, HARBI1, FBXO46, TSNARE1, RYR1, ZHX2, RAB5A, PIK3CB, UBB, CYP46A1, EXD3, PLEKHM1, LMNB2, CAMK2G, MYB, LGALS8, BCL2L15, ABCA1, NDUFB6, IDH3B, CRLF3, ADAT1, SAE1, CA8, WIPF3, NEDD4L, KCNMB1, CD247, NHS, MEF2D, PSMG4, FAM131B, LRFN5, RBBP6, SPOUT1, ADRA1D, SPIN1, HSP90AA1, SNX20, VAV3, SLC27A4, KIFBP, SERPINE2, DAB1, PPEF1, CDK18, ZFP36L2, PIN4, CSRNP2, GRHL3, ARL8B, ADGRG7, GRM8, TOB2, MAML3, ITPRID2, SSH2, DUSP13B, PUS1, CDK19, EEIG2, BMP3, ARL15, EZH1, EGLN1, COL9A3, SEC31A, OTOP3, ARHGAP36, CAAP1, KMT2C, RECQL4, ANKRD10, FAM20A, SELENOO, SCX, LRP1, UBE3B, B3GLCT, RSPH9, ICE1, CTSC, CCNG1, ADK, NEIL2, DDHD1, LAMTOR3, PLA2G2E, DAGLA, FBH1, GPR65, SLC39A13, SHANK2, CHRNA1, TEX10, GRAMD1B, PPIB, IL16, PDE6D, LYRM9, SLIT2, PPP4R3A, ZNFX1, OSTM1, MAIP1, LRRC32, HERC2, ANKIB1, RAB4A, NR3C1, BEND6, NOP58, ACBD6, FAM234B, CCDC88C, POSTN, MCHR2, B9D1, KCNQ1, ZNG1A, ARHGEF16, SHISA2, TTC39C, UBTF, BOP1, HMGB2, GCFC2, C11orf91, POMP, TCF12, OLFML2B, ATG13, TVP23B, FOXK2, CCT6A, E2F1, SEC22B, GTF3A, DNASE2B, MTPN, PHF20, LGMN, ATP7B, RCOR1, PTCH1, PDCD2, GLRX2, TAGLN3, CDC14A, PDE4D, CD40LG, ANKK1, VPS13C, CCP110, ZNF704, MANEAL, NME9, EIF5, DYRK2, MBNL3, AGA, RIMS4, RALY, LSM5, SLC2A14, HECTD4, SRRM3, MMS19, WDR26, AP1S3, BRWD3, PHF21B, PUM2, TBL1XR1, UBE2B, PPP1R16B, TMEM181, CHD2, PPWD1, JUN, NAXD, UBE2I, HMBOX1, ATXN7, FBXO11, SMARCD2, PPP2R2D, PANK3, COL4A4, TMPRSS2, SLC7A9, PNPO, HSD11B1L, SYNJ2, IVNS1ABP, FOXF1, HOMER2, SH3RF3, MOCS2, SUN1, CARMIL1, LRTM2, CDH17, MBTPS2, FANCE, HTR2B, EFCC1, CNTRL, OGA, ENDOU, PIK3CG, ERMN, KIF20B, HEBP2, CREBL2, TOP2B, SLC43A2, SLC4A2, ENPP7, ZNF469, TRRAP, DUSP8, SEMA6A, NLK, STAMBP, SHROOM3, VAT1L, NFATC3, ISY1, FER1L6, ESYT2, SCYL3, VAV2, SBF1, TENT4B, STARD4, PDXK, MED30, SCAPER, NFATC2, EPB41L4B, IRAK4, SPPL2A, CGN, ATG2A, GTF2A2, TBC1D16, GOLGA7B, DNAJC5B, EXT1, GSTA4, NME5, GLS2, KDM4A, MGA, RAB21, GGH, ANKRD29, PGRMC2, HES1, CACNG1, LMO7, SEMA5A, CTNNB1, ST3GAL3, IFI6, OTUD3, MTG2, GLCCI1, SLC60A2, GTF2H1, PTGER3, TRIQK, CD226, PDE3A, BATF, SUPT20H, ADH1C, KCNAB2, TRPS1, ARSB, MCTP1, MGMT, TCEA2, OGFR, SPRING1, BACH2, SLC26A2, IL36R, TDRD7, HIP1R, CYSLTR2, LUM, BAZ1A, MTMR14, GSAP, CSF2RB, BYSL, SPMIP4, TIMM44, SLC35D4, INPP4A, TMPRSS3, PPP2R5A, CDK8, CD200, APMAP, ZDHHC23, PGD, SLA2, AOC1
